Paper: PMC4354140
Source: Rummagene, which extracts columns of genes from supplementary tables. Genes are given as human symbols even where the study used another organism, and not in the table's order.

Column: ncomms6917-s1.pdf-6-PicTar
Caption: Supplementary InformationSupplementary Figures 1-11 and Supplementary Tables 1-5
Genes (6): GARRE1 IQSEC2 RAP1B SETDB1 SSRP1 TXNL1

Column: ncomms6917-s1.pdf-6-Targetscan
Caption: Supplementary InformationSupplementary Figures 1-11 and Supplementary Tables 1-5
Genes (16): AS3MT EN2 GARRE1 GPM6A IQSEC2 MOSMO MTSS1 NFE2L2 RAP1B RPRD1A SETDB1 SLC44A5 SSRP1 TMEM200B TMEM260 TXNL1

Column: ncomms6917-s1.pdf-6-Miranda
Caption: Supplementary InformationSupplementary Figures 1-11 and Supplementary Tables 1-5
Genes (12): AS3MT EN2 GARRE1 GPM6A MOSMO MTSS1 NFE2L2 RAP1B RPRD1A SLC44A5 TMEM200B TMEM260
